Paper: PMC12182121
Gene lists read by software from the paper's tables and supplementary files (Rummagene). Names were converted to human gene symbols, whatever the organism studied; row order is not kept.

Column: lupus-12-1-s001.docx-0-Gene_name
Genes (244): NECTIN2, IFNA1, KIR2DL3, KLRC1, SYK, SH2D1A, FAS, CSF2, HRAS, SH2D1B, HLA-E, PIK3CB, VAV1, FCGR3B, IFNAR1, PIK3R5, RNF19B, RHBDD3, HCST, FLT3LG, IFNA13, SERPINB9, KIR2DS4, HLA-F, RAC2, PVR, IFNB1, GAS6, CD244, IFNA5, RASGRP1, PIBF1, CRK, KNSTRN, IKBKG, RAC3, MAP2K2, TYROBP, LCK, ARAF, ZBTB1, SP110, LAG3, SHC1, PPP3CC, VAV3, TOX, IFNE, NFATC4, GATA2, MAPK1, VAMP7, PRDX1, ARRB2, TNFRSF10A, PRKCG, TUSC2, ULBP2, FCER1G, KIR2DL4, MERTK, SH3BP2, TNFSF10, NFATC3, PGLYRP3, DCAF15, VAV2, AXL, CCL5, XIAP, AP1G1, CLEC12B, RABL3, PLCG1, PRKCA, ICAM2, KLRC2, IL21, IL18RAP, SHC2, IFNA16, RAG2, HAVCR2, GZMB, HLA-B, PGLYRP2, CCL2, KIR2DL1, MAP2K1, PIK3R6, CASP8, XCL1, ULBP1, ELF4, CHP2, IL21R, CRTAM, IFNAR2, PPP3R1, LAMP1, IL2RG, TICAM1, KLRC3, CD2, NCR3, IFNA21, PIK3CD, PTPN22, LAT, IFNK, TUBB, CD160, LEP, PRF1, KIR2DL2, IFNGR2, LCP2, SHC4, KIR3DL2, KLRD1, CLEC2D, HLA-C, CLEC2A, NRAS, KRAS, PTPRC, IFNA8, MICB, KIR2DS3, CHP1, IL2, KIR2DS1, KLRC4-KLRK1, SLAMF6, NCR1, HLA-A, MAPK3, MICA, IL23R, SLAMF7, FCGR3A, BLOC1S3, CEBPG, KIR2DS5, TNF, TNFRSF10B, LYST, ITGB2, FGR, KLRF2, BRAF, PLCG2, CD247, ITGAL, CCL3, STAT5B, PPP3CA, TUBB4B, FYN, WIPF1, RAG1, CCL4, IFNA6, IFNA10, LILRB1, RAET1G, BID, SNX27, CLNK, IL12B, IFNA14, KIR2DL5A, CXCL14, KLRK1, PTPN11, RAET1E, NCR2, IFNA4, CD48, PTK2B, TYRO3, CD96, TNFRSF10C, PPP3CB, PRKCB, NFATC1, ZNF683, PAK1, ICAM1, ULBP3, JAK3, CCL7, IFNGR1, PRKCD, SHC3, PRDM1, FASLG, PPP3R2, IL18R1, PIK3R2, PIK3CA, SERPINB4, IL23A, KAT7, IFNW1, AP3B1, DNMT3B, PIK3R3, PTPN6, IL15, BAG6, SOS1, IFNA17, CADM1, CD226, LGALS9, ZAP70, GRB2, IFNA7, IL12A, PIK3R1, NFAT5, RAB27A, NLRC4, PIK3CG, IFNG, TNFRSF10D, SOS2, STXBP2, CORO1A, HLA-G, CD70, KIR3DL1, IL18, CASP3, KIR3DS1, IFNA2, RAC1, PGM3, RAF1, UNC13D, CEACAM1, SP3, NFATC2
